Paper: PMC3275521
Source: Rummagene, which extracts columns of genes from supplementary tables. Genes are given as human symbols even where the study used another organism, and not in the table's order.

Column: 1477-7827-10-1-S1.PDF-0-Unnamed_0
Caption: as provided in Relative Quantification Manual Roche Diagnostics GmbH (Mannheim, Germany). The quantity of HOXA**1**  Additional file 1Supplemental Table S1. Primer sequences used for RQ-PCR analysis and bisulfite sequencing of HOXA11 regions I, II, and III  Click here for file
Genes (6): ACTB DNMT1 DNMT3A DNMT3B GAPDH HOXA11
